Paper: PMC6925249
Gene lists read by software from the paper's tables and supplementary files (Rummagene). Names were converted to human gene symbols, whatever the organism studied; row order is not kept.

Column: 41598_2019_55692_MOESM2_ESM.xlsx-Sup_Table_S6-Unnamed_1
Caption: list of the compounds and the detailed experimental conditions are summarized in Supplementary Table **S1**  Supplementary Tables
Genes (58): REEP6, BID, CCNB2, SEC24C, VRK1, TMEM18, HMGN4, CHCHD6, BIRC5, TMEM115, CEP15, POC1A, LIPA, EXOC6, CEP55, TMEM177, LMCD1, MPDU1, HBP1, DPP3, H1-2, FAM89B, TTC5, CKB, PIGG, TM7SF2, CENPA, EXOSC7, LYPLAL1, SMAGP, RNF123, CCS, ACTB, KIF23, RNF135, PCGF1, PNPLA2, BRD2, GAPDH, CDCA8, TRIP13, TUBA1A, SAT1, STEAP1, TNFRSF10A, TOM1, ST3GAL3, MYBL2, ZWILCH, CLDN12, FTSJ1, NME7, CCDC86, MCM5, TIPIN, DKK1, CETN2, CDCA3

Column: 41598_2019_55692_MOESM2_ESM.xlsx-Sup_Table_S7-Unnamed_1
Caption: list of the compounds and the detailed experimental conditions are summarized in Supplementary Table **S1**  Supplementary Tables
Genes (9): ALDH3A1, GPX2, GAPDH, GYG1, MYC, OSGIN1, GSR, EGFR, ETV1

Column: 41598_2019_55692_MOESM2_ESM.xlsx-Sup_Table_S8-Supplementary_Table_S8_Primer_sequences_for_qRT-PCR_analysis_of_knockdown_experiments
Caption: list of the compounds and the detailed experimental conditions are summarized in Supplementary Table **S1**  Supplementary Tables
Genes (11): NFE2L2, AKR1C1, GSR, PGD, IDH1, AKR1C3, UGDH, JAKMIP3, SLC7A11, GCLM, ABCC2
